Gene lists read by software from the paper's tables and supplementary files (Rummagene). Names were converted to human gene symbols, whatever the organism studied; row order is not kept.

Genes (5): ACAN, COL1A1, COL2A1, PSMB4, SOX9
Column: main.nxml--Gene
Caption: Green QPCR mix (Stratagene, USA) was used to perform qPCR reactions for chondrogenic genes (**Table 1**)  Gene and primer sequences designed for evaluating cell-seeded 3D printed collagen scaffolds [31]PSMB4SOX9COL1A1COL2A1ACAN

Paper: PMC10746456
